Paper: PMC12176696
Source: Rummagene, which extracts columns of genes from supplementary tables. Genes are given as human symbols even where the study used another organism, and not in the table's order.

Column: JCMM-29-e70640-s004.docx-0-Results_1
Genes (5): BCR, ETV6, FIP1L1, PCM1, SART3
